Paper: PMC10241522
Source: Rummagene, which extracts columns of genes from supplementary tables. Genes are given as human symbols even where the study used another organism, and not in the table's order.

Column: elife-81992-data1.xlsx-Fig_7B-Gene; elife-81992-data1.xlsx-Fig_7C-Gene
Caption: Raw data from all figure panels and tables
Genes (10): KCNA6 KCNC1 KCNA1 KCNA2 KCNQ2 KCNC4 KCNC2 KCNMA1 KCNQ3 KCNC3
